Paper: PMC12508150
Gene lists read by software from the paper's tables and supplementary files (Rummagene). Names were converted to human gene symbols, whatever the organism studied; row order is not kept.

Column: 41598_2025_19140_MOESM1_ESM.docx-0-Gene
Genes (11): SP1 BCL2 MYCN BAX FLI1 ZEB1 GATA2 PLCB1 CD44 HDAC2 CDX2

Column: 41598_2025_19140_MOESM1_ESM.docx-1-Target
Genes (9): ZEB1 KISS1R SP1 PLCB1 KISS1 FLI1 JUN GATA2 CDX2
